Paper: PMC13286450
Source: Rummagene, which extracts columns of genes from supplementary tables. Genes are given as human symbols even where the study used another organism, and not in the table's order.

Column: medi-105-e49422-s002.xlsx-Sheet1-target; medi-105-e49422-s002.xlsx-Sheet1-target
Genes (858): DHODH SYK P2RX3 MMP3 FOLR1 FABP1 CSNK1G2 METAP2 TBXA2R GABRA2 POLA1 CYP19A1 ALK PRKCB NQO1 SLC29A1 SIRT1 FCGR1A APEX1 PTP4A3 FEN1 NR3C1 F9 PRSS1 SMO HSPA5 CAPN1 HRH4 ALOX15 SOAT1 CRHR1 BDKRB1 NOX4 AKR1C3 AKR1C1 PTPN22 CCR5 PGGT1B PER2 EDNRB IRAK4 MAP3K12 SNRK POLB CASP2 TGM1 TACR2 PLK3 PHOSPHO1 HDAC2 DDAH1 HTR1F TERT TTR PLD1 CYP24A1 ERCC5 KCNA5 ADAM10 PLCG1 CTSC ADORA2B SCD RORC NR4A1 MALT1 ICMT PTPN1 FKBP1A UPP1 PLA2G7 GSTM1 CHRNA7 GLUL NADK PDCD4 CCR4 PIM2 SLC10A1 SAE1 HSD17B2 CTSL LRRK2 MPO PIK3R1 LTA4H MTNR1A KDM1A P2RY12 EPHX1 PLEC PIM1 MMP14 CHEK2 NR1I3 MAPT HRH2 IGF1R TAS2R31 BRD4 SQLE ADRB1 NEU3 HCRTR2 SRD5A2 MAP3K7 RBP4 CA2 CACNA1C IL6 PLA2G1B CETP ADA PTPN11 PHKG2 MDM2 MERTK ANPEP ELAVL1 GRM1 ALPG CYP11B2 IMPDH2 CDK2 GRM2 LGALS3 CCR3 TLR4 ADORA3 TACR3 PLK4 SREBF2 RGS4 GABRA3 AKR1B10 FLT4 HTT CA9 DPP9 TLR9 CAMK4 CTSD CBR1 PADI2 TUBB3 CYP1B1 FGF2 PPP1CA ADRA1A CDK4 CFTR MAP2K4 TRPV4 ROCK2 DYRK1B AKR1C2 XDH HSPA8 ADRB3 MSR1 PIK3CB NPY1R YWHAG PIK3CD ESR1 TRAP1 LGMN EPHX2 KAT2B PDE1C ABCC9 BRD3 PRMT3 KDM4A PYGM CLK1 F11 TDP2 STK3 MAP2K6 DRD4 TNFRSF1A PPM1A MCHR1 MBD2 DRD1 HDAC5 SLC27A4 CYP26B1 DHCR7 ALDH3A1 CDC7 HSD11B1 F3 SELE SORD EP300 ACACA NAAA GRIN2B PDE1A CDK8 CSNK1G1 MMP7 RPS6KA5 AMPD3 TGFBR1 FABP5 LDHB EEF2K SLC28A3 LYPLA1 NQO2 PTK2 SI AKT1 FPGS CA14 PLK1 SLC22A12 GPER1 SNCA HTR2B TNKS2 AURKA TNF TSPO CSNK2A1 GPR84 PDE4A JAK3 AKR1A1 CLK3 ABL1 OPRD1 MAPK14 AVPR1A HAO2 SIRT2 PTGES CDK9 PRF1 SLC46A1 QRFPR HCAR2 RET GRIA1 GPBAR1 TUBB1 CD81 NEK2 PDE8B PRCP MAPK3 PDE3B MAP3K19 G6PD TTK MET RORA PRP4K PTGDR2 SOAT2 PPARA FGR EPHB2 PCSK7 DNM1 MPG HPGDS GSK3B PRSS3 ELANE LDLR BLK LTB4R CHKA ST6GAL1 SSTR5 KDR HTR2C PRKCI UTS2R GCK ST3GAL3 NUAK1 NOS2 KDM5B HTR4 MAPKAPK2 PRKCD INSR PTGIR MAPK9 SLC6A12 PTGS1 PDE11A GAPDH APOB GART ARG1 PGK1 LNPEP HPSE NR3C2 MMP2 GBA1 EDNRA PDPK1 LIMK1 CDC25C PTGER3 MAPK10 HSD17B3 TBK1 PDE4C IGFBP3 LYPLA2 MC4R ADAMTS5 PDE4B SF3B3 HNF4A HSD17B14 ALOX5AP GRK2 PREP TRPM8 F2 SRD5A1 MMP9 CARM1 EIF2AK1 RPS6KA3 SLC5A2 MPI STK26 MAPK1 GSR EZR PSMB5 CA5A PLA2G4A AXL F7 HTR2A MMP25 HTR1D MAP2K3 DUSP1 PLA2G10 ACE PARP2 ITK GABRA5 PRKD1 THRA GRM6 HTR5A HDAC7 USP9X MMP13 HDAC8 CASR SLC5A1 KCNH2 CCR2 OXSR1 TYMS CHRM5 LGALS7 NTRK1 ICAM1 HIF1A ADCY1 PTGER4 BMP1 DHFR IL2 TRPA1 PADI3 GRK3 FAP EPHA2 SCN9A PLA2G5 CYP2D6 MMP12 PKM PTPN13 PRKCE CXCR2 ABCG2 CSNK2A2 CSF1R CNR1 AURKB HDAC11 HDAC9 PPOX PLK2 MAOB PTGS2 CTSS ADRA1B PLG DPP4 FABP3 KCNK9 PIP4K2C FDFT1 MME SLC27A1 TACR1 PLA2G2A DNTT PKN1 IL6ST STK38 CYP26A1 CYP2C19 CMA1 PIK3CA SLC6A4 NR1H2 ZAP70 QPCT DAPK3 DUSP3 SLC6A3 ECE1 RGS8 FUCA1 FUT7 EIF2AK3 AHR STS PRKCQ CCR9 CSNK1D FBP1 AMPD2 CPB1 MMP1 IDH1 MGLL PIM3 STAT5A DNMT3A ADORA1 IGFBP5 PTGER1 GRIK1 ADRB2 PLA2G2C CAMKK2 CASP3 EIF4H MTOR SLC6A2 CYP1A2 PTPRF NR1H3 FGFR3 FLT1 HSP90AB1 SMARCA4 CTSV RPS6KA1 NEK6 SSTR4 MGAM PRKDC TNKS CTNNB1 JAK1 BCHE EPHB4 NRAS RAF1 HUNK THRB GLO1 TXK ACP3 BACE1 TLR7 SELP EBP GLI1 PLD2 FOLR2 GRIK2 PDE10A CYP27A1 KLK2 GPR35 CA7 FYN PARP1 SCN5A CA5B TOP1 ESR2 ADAM17 PTGDR STAT6 HDAC6 HSD17B1 ADRA1D PPARG HSD17B7 NOS3 KLK1 SCN2A MAP3K15 MAP3K8 CDC25B ODC1 ACVRL1 CDK6 VEGFA P2RY1 BTK CAMK2B CACNA1G KIT AVPR2 JUN CNOT7 NMBR H1-0 MKNK2 GRK6 CTSB SLC28A2 CHRM2 NUDT1 NFE2L2 MAST1 CFD EGLN1 CA12 CASP7 TAAR1 BRPF1 TRPV1 SLC18A3 TBXAS1 ABCC1 TRPC3 PLAA HDAC1 STAT3 F10 HDAC10 ALOX5 BRD2 ADRA2B STK39 C5AR1 S1PR1 CDC25A NR1H4 GRK7 PRKCZ IARS1 CASP9 PTPRC PDE1B ALOX15B NMT1 ATP12A P2RX7 MTNR1B PDGFRB PON1 KCNK3 GABRA1 RASGRP1 CHRM3 GSTM2 OGA GRM5 PI4KB TOP2A SSTR2 COMT PPIA ATIC ADRA2C MYLK2 ALOX12 MAPK8 SLC6A13 QPCTL SRC MTTP FFAR1 BCL2L1 COXFA4 PAK4 KDM4C MAP3K14 HTR6 SBK1 GRIA2 HTR1B ACACB PTPRS DAPK1 DSTYK TDP1 ATM SHBG CASP8 MAP3K5 PRKD3 UGT2B7 AR HRH3 HSF1 ACHE CHEK1 SPHK2 CXCR1 LIPE BRS3 PNP CYP3A4 ADRA2A OPRK1 EGFR SLC5A11 MGMT PRKCA AMPD1 GLI2 SLC1A3 HTR7 ERBB2 RPS6KB1 TYK2 FAAH ROCK1 ATP2A1 PIK3CG HIPK4 WEE1 CA13 ESRRA PYGL PRKCG DUT NPC1L1 AMY1A POLR1A TYR TLR8 RIPK2 CASP1 MKNK1 MIF LYN HMGCR GBA2 CTSK MAP3K11 SLC2A1 OPRM1 PGF APP ERN1 GSK3A NAE1 ABHD6 HK1 CILK1 GPR39 HTR1A IDO1 BCL2 ALDH2 FCER2 PLAT RXRA PDGFRA NPBWR1 KCNK2 F13A1 HDAC4 CDK1 CPT1A CNR2 RPS6KA2 GCGR SLC18A2 NLRP3 PLAU VCAM1 SCN10A GSTA1 PABPC1 CXCR3 KDM3A AKR1C4 F2R TYMP CHRM1 CYP1A1 SERPINE1 C3AR1 LDHA GRM8 DRD2 GRM4 PTK2B CAMK2D CSNK1A1 CLK2 ESRRB PDK1 TTL PBRM1 UQCRB CALM1 EPAS1 FOLH1 HSPA1A OPRL1 SSTR1 LGALS9 PADI1 OXTR GABBR1 CYP51A1 AKR1B1 MUSK FGFR1 PDE5A MGAT2 MAOA KCNMA1 HSP90AA1 PRKAA2 VDR CYP11B1 NPY5R FGF1 HRH1 CES2 MAP3K9 MCL1 CA3 GRM3 MAPK11 TP53 PTGER2 PPARD HRAS LCK MAP2K1 FABP2 SSTR3 NAMPT EIF4A1 HDAC3 GLRA1 CLK4 CA6 TRPC6 ELOVL6 AGTR1 YES1 TRPV3 DAO SIGMAR1 PGR TGM2 PTAFR JAK2 TEK GSTP1 ACP1 DYRK1A ABCB1 MELK IKBKB ADORA2A SLC19A1 CYP2C9 HSD11B2 BDKRB2 HPRT1 CHRM4 CACNA1B FABP4 SHH BACE2 SELL CCR1 CREBBP HMOX1 FUT4 PTPN6 ADK PDE3A MAP2K2 NTRK2 MYLK KMO BRAF SLC6A9 NMUR2 VAV1 PANK3 DNMT1 CYP17A1 PDE9A FLT3 KCNA3 HSP90B1 DGAT1 STAT1 PTPN2 PRKCH PADI4 CD38 MAP3K13 FTO PFKFB3 SERPINA6 LIPA CASP6 CTRC CA4 PDE7A MMP8 S1PR3 VCP HTR3A CES1 SLC10A2 PDE4D PDE2A KDM4E ALPL IMPDH1 NOS1 CA1 MMP16 HK2 CAMK1 HCK CALCA HCRTR1 ADCY10 KIF11
